Gene lists read by software from the paper's tables and supplementary files (Rummagene). Names were converted to human gene symbols, whatever the organism studied; row order is not kept.

Genes (13): FGF23 HGF CXCL8 CCL25 IL2 CSF1 IL10 IL13 CCL27 CCL11 IL27 IL18 CCL2
Column: PHY2-10-e15424.nxml--IMAT_secreted_factors
Caption: higher secretion compared to SAT and VAT in skeletal muscle is described in Table **2**  Receptor expression for IMAT‐derived factors with significantly higher secretion compared to SAT and VATIL2IL18IL27FGF23CSF1IL10IL13IL8CCL11MCP1CCL25CCL27ResistinHGFTXB25‐HETE12‐HETE

Paper: PMC9387112
